Paper: PMC10164992 (part 2 of 2)
Gene lists read by software from the paper's tables and supplementary files (Rummagene). Names were converted to human gene symbols, whatever the organism studied; row order is not kept.

Column: Table_4.xlsx-ERBB4_coalterations-Gene; Table_4.xlsx-ERBB4_coalterations-Gene_1
Caption: Click here for additional data file
Genes (888): AARS2, ABCA13, ABCA6, ABCB1, ABCB4, ABCB5, ABCC2, ABCD2, ABHD2, ABITRAM, ABTB2, ACAN, ACTN2, ACY3, ADAM2, ADAM28, ADAMTS12, ADAMTS5, ADAR, ADCY8, ADCY9, ADGRA3, ADGRE3, ADGRL2, ADGRL3, AFF2, AGL, AGRN, AHNAK2, AJAP1, AK5, AKAP13, AKAP9, ALG5, ALKBH3, ALPG, ALPK1, AMPD1, ANAPC2, ANK3, ANKHD1, ANKMY2, ANKRD30B, ANKRD35, ANKRD55, ANKS1B, ANO1, ANO4, ANO5, ANPEP, AOAH, APC, APMAP, APOB, APP, AQR, ARFGEF3, ARG1, ARHGAP15, ARHGAP17, ARHGAP30, ARHGAP31, ARHGAP9, ARHGEF2, ARHGEF6, ARID1B, ARID2, ASAP3, ASB17, ASPA, ASXL3, ATG2A, ATG4B, ATP10B, ATP2B4, ATP2C1, ATP6V1A, ATP8A2, ATP9A, ATR, B3GAT2, BAALC, BAAT, BBS9, BCAN, BCL2L13, BCLAF1, BEND2, BEST3, BICC1, BIRC6, BMX, BNC1, BNC2, BPI, BPIFC, BRCA1, C2CD2L, C8A, C8B, CA13, CACNA1C, CACNA1D, CACNA1E, CACNA1H, CALD1, CAPN6, CASK, CASKIN2, CC2D1A, CCDC150, CCDC181, CCDC28A, CCDC74A, CCR5, CD163, CD163L1, CD22, CD33, CD82, CD84, CDH10, CDH17, CDH2, CDH23, CDH9, CDK8, CDNF, CEBPZ, CELA2A, CENPC, CEP128, CEP350, CEP72, CFAP43, CFB, CHAT, CHRNB2, CILP2, CIMIP2A, CIP2A, CLCNKA, CLEC4A, CLNK, CLTC, CMTM1, CMTR2, CNBD1, CNGA1, CNGB1, CNKSR1, CNKSR2, CNMD, CNTN2, CNTN3, CNTN4, CNTN5, CNTNAP2, COG5, COL14A1, COL28A1, COL3A1, COL4A1, COL4A2, COL6A2, COL7A1, COMMD6, COPG1, COX10, COX5B, CPA6, CPED1, CPS1, CR1L, CRACD, CRB1, CROT, CSMD2, CSMD3, CTNND2, CTR9, CYFIP1, CYLC2, CYLD, CYP11B2, CYP17A1, CYP20A1, CYP2A6, CYP4F22, CYP4Z1, DAB2, DCHS1, DCT, DDI2, DDX46, DDX52, DENND2B, DHDDS, DHX34, DISC1, DIXDC1, DKK1, DMD, DNAH10, DNAH3, DNAH5, DNAH6, DNAH9, DNAJC5B, DOCK4, DOCK7, DOCK9, DPP3, DRD2, DRP2, DUS3L, DUSP6, DYNC2I1, DYRK1B, EBF1, EFHB, EHD3, EIF1B, EIPR1, ELAPOR1, ENAM, ENPP2, ENPP7, ENTR1, EPHA8, ERICH3, ERN1, ERV3-1, EVC2, EYA4, EYS, F10, FAM114A2, FAM124A, FAM135B, FAM169A, FAM171B, FAM47B, FAP, FAT1, FAT4, FBN2, FBN3, FBXL7, FBXW7, FCAR, FCER1A, FCSK, FEZ1, FEZF2, FGF23, FGFR1, FHDC1, FLG, FLNC, FLT4, FMN2, FRAS1, FRMD6, FSCB, FSIP2, FSTL5, GAB1, GABBR1, GABPA, GABRA2, GABRG1, GALNT17, GALNTL5, GALNTL6, GCC2, GET4, GIMAP2, GIMAP8, GIN1, GLYATL1, GOPC, GPATCH4, GPATCH8, GPC6, GPHRB, GPR139, GPR158, GPRASP2, GPRC6A, GPSM2, GRIA2, GRIA3, GRIA4, GRIN2A, GRIN3A, GRM3, GRM8, GRPR, GSTP1, GUCY1A2, GZF1, HADHB, HAO1, HCK, HCRTR2, HDHD5, HELZ2, HEPH, HERC2, HFM1, HGD, HK2, HLA-F, HMCN1, HMOX1, HNRNPL, HORMAD1, HOXB6, HRCT1, HRH4, HRNR, HS3ST3A1, HSPA1A, HSPG2, HTR2A, HUWE1, HYDIN, IARS1, IFI44, IFNB1, IGDCC4, IGF2BP3, IL24, IL27, IL36G, IMPG1, INHBA, INPP4B, INTS3, INTS9, IRF8, ITGA4, ITGAD, ITGAX, ITPRIPL2, IVNS1ABP, KANSL1L, KCNA4, KCND3, KCNJ3, KCNK2, KCNN2, KCTD16, KCTD7, KDM6A, KHDRBS2, KIAA1217, KIDINS220, KIF19, KIF26B, KIF2A, KIF2B, KIF2C, KIF5C, KIF6, KLF12, KLHL27, KMT2C, KMT2D, KRABD4, KRI1, KRT25, KRTAP11-1, KRTAP27-1, KRTAP4-2, LAMA1, LAMA2, LAMA3, LAMA4, LAMC2, LAMC3, LAYN, LDLRAD4, LEPR, LIFR, LILRA1, LNX1, LRP1, LRP12, LRP1B, LRP2, LRP4, LRRC43, LRRC7, LRRC8C, LRRK1, LRRK2, LRRTM1, LUZP1, LVRN, LY6K, LY75-CD302, LY86, MAGEB16, MAGEE1, MAML1, MAP7D2, MAPK9, MAX, MBTPS2, MED13L, MET, METTL3, MFAP5, MFN2, MFSD6, MGAM, MIA2, MINAR1, MINDY3, MITD1, MKS1, MLF2, MMP13, MMP16, MMP2, MMP9, MNDA, MOGAT3, MORC1, MORN1, MOXD1, MRI1, MROH7, MROH8, MROH9, MRPL2, MRPS30, MRPS6, MRTO4, MS4A4A, MSH4, MSLN, MSN, MTHFD1L, MTMR11, MTMR6, MTNR1B, MUC16, MUC17, MUC2, MUC5B, MUTYH, MYH1, MYH10, MYH3, MYH8, MYLK3, MYO16, MYO18A, MYO18B, MYO5C, MYO7B, MYOCD, NAALAD2, NAV3, NBEAL1, NCAPD3, NCOA4, NEB, NETO1, NEUROD6, NF1, NFATC1, NFE2L2, NLRP3, NLRP7, NLRP9, NMD3, NMUR2, NOD2, NOL6, NOTCH4, NOVA1, NPAP1, NPAS4, NPC1L1, NPR1, NPSR1, NPY2R, NPY5R, NR1D1, NR2C1, NR5A2, NRG3, NRXN1, NSMF, NSUN2, NTM, NTRK1, NUDT9, NUP160, NUP210, NUP210L, NXF3, OASL, ODF2, OFD1, OGDHL, OLFML3, OPLAH, OR10G9, OR10K1, OR10X1, OR2AT4, OR2H2, OR2J2, OR2T3, OR4A15, OR4A47, OR4C15, OR4C46, OR4K5, OR4Q3, OR4X2, OR52K1, OR52L1, OR56B1, OR5D13, OR5H1, OR5M1, OR5M9, OR5T3, OR6K2, OR6K6, OR8H1, OR8H3, OS9, OTOP2, OTUD4, P2RY2, PABPC4, PADI1, PAK5, PALLD, PANX3, PARP9, PAX4, PBX2, PCDH10, PCDH15, PCDHA1, PCDHA10, PCDHA12, PCDHA13, PCDHB1, PCDHB15, PCDHB4, PCDHB6, PCDHB8, PCDHGA2, PCDHGA9, PCDHGB3, PCDHGC3, PCLO, PCNX1, PDCD2, PDE10A, PDE1C, PDE2A, PDHA2, PDZRN3, PDZRN4, PEAK1, PEX1, PGAM2, PGBD2, PGK2, PGLYRP4, PGM5, PHF20L1, PI4KA, PIEZO1, PIK3AP1, PIK3CA, PIP, PKD1L1, PKD2L1, PKHD1, PKHD1L1, PKMYT1, PKN3, PLA2G4A, PLCG2, PLCH1, PLD2, PLEKHG3, PLEKHH2, PLG, PLK1, PLK4, PLOD2, PLPPR5, PLXNA1, PLXNA4, PLXNB3, PMFBP1, PMPCA, PNPLA6, PODXL2, POLR2H, POPDC1, POTEC, PPIL2, PPP1R9A, PPP2R2A, PRAMEF10, PRAMEF2, PRB2, PRDM9, PRKAR1B, PRKCB, PRR23B, PRRC2C, PRRX1, PRSS1, PRSS37, PRUNE2, PSG3, PSG8, PSKH2, PSMD12, PTCHD3, PTGIS, PTGS1, PTH2R, PTPN4, PTPRB, PTPRJ, PTPRN, PTPRN2, PTPRZ1, PUDP, PXDNL, RAB11FIP1, RAB41, RABGGTA, RAD54B, RAD9A, RASEF, RASGEF1B, RBM45, RBP2, RECQL5, RELN, RELT, RETNLB, REV3L, RFX5, RGS10, RGS7, RHBDD1, RHBDF2, RHOXF2, RIF1, RIN3, RIPK3, RNASEH2A, RNF111, RNF138, RNF212, ROBO4, RORB, ROS1, RP1L1, RPS6KB1, RRM1, RRN3, RSPO2, RTL9, RTTN, RUFY1, RYR2, RYR3, SAMD3, SAMD9, SATB2, SBSN, SCAF8, SCN10A, SCN1A, SCN2A, SCN3A, SCYL1, SCYL2, SDC1, SEC61A2, SEMA3E, SEPTIN1, SEPTIN8, SERAC1, SERPINB11, SERPINB13, SERPINB3, SERTAD2, SETBP1, SETD1A, SETX, SEZ6L2, SGCZ, SHF, SIGLEC9, SIRPG, SLAMF7, SLC12A1, SLC14A1, SLC1A6, SLC22A2, SLC26A4, SLC2A13, SLC2A2, SLC35G3, SLC43A3, SLC44A5, SLC5A8, SLC5A9, SLC7A13, SLC7A7, SLC8A1, SLC8A3, SLC9A6, SLCO1B3, SLCO2B1, SLITRK4, SMC5, SMCO2, SMIM43, SMOC2, SMTN, SNIP1, SNTG1, SON, SORBS3, SORCS1, SORCS3, SORL1, SOWAHB, SPACA1, SPANXN2, SPARC, SPATA18, SPATA31A6, SPATA31D1, SPATC1, SPEF2, SPEN, SPRY1, SPTA1, SPTAN1, SPTBN1, SRGAP1, SSC4D, SSMEM1, ST3GAL4, ST8SIA4, STARD10, STAT5A, STK10, STK31, SURF6, SUSD3, SVOP, SYNE1, SYT14, TANGO2, TAS2R14, TBX15, TCAF1, TCEANC2, TCF20, TCN2, TEAD1, TENM1, TENM2, TENT5A, TET2, TFCP2, TGIF2LX, THEMIS, THRA, TIAM1, TJP1, TJP3, TKFC, TLR4, TMC2, TMC7, TMEM132D, TMEM132E, TMEM186, TMEM200A, TMEM39B, TMEM67, TMIGD1, TMPRSS11D, TMPRSS4, TMTC1, TNFRSF1B, TNR, TNS1, TOPBP1, TP53, TPD52, TPK1, TRIM27, TRIM39, TRIM51, TRO, TRPC7, TRRAP, TSHZ3, TTK, TTN, TUBB1, TUFT1, TYW2, UAP1, UBA6, UBAP2, UBE2A, UBE4B, UFSP1, UNC13A, UPK3B, USH2A, USP17L2, USP38, USP51, UTP18, VCAN, VCL, VIT, VPS13A, VPS13B, VPS50, VSTM2A, VSTM4, VWF, WDR13, WDR33, WIPF1, WNT3A, WNT8B, XIRP2, XRN1, ZAN, ZBTB45, ZDBF2, ZEB2, ZFAT, ZFC3H1, ZFHX3, ZFHX4, ZFP30, ZFPM2, ZGRF1, ZHX2, ZMIZ1, ZNF112, ZNF165, ZNF226, ZNF253, ZNF257, ZNF333, ZNF407, ZNF521, ZNF611, ZNF629, ZNF652, ZNF679, ZNF716, ZNF747, ZNF804B, ZNF81, ZNF878, ZNG1F, ZSCAN1

Column: Table_1.xlsx-Fusion_Partners-EGFR
Caption: Click here for additional data file
Genes (32): ABCA13, ABO, ACER3, AKAP9, DIP2C, ELMO1, ERC1, GAB2, GMPR2, GRB2, HOPX, IGFBP2, KAT5, KITLG, LANCL2, LRP5, MUS81, MYO3A, NPSR1, PLD5, PSPH, RAD51, SEC61G, SEL1L, SEMA3E, SEPTIN14, SFRP1, SUMF2, SYNRG, VOPP1, VSTM2A, XRCC5

Column: Table_1.xlsx-Fusion_Partners-ERBB2
Caption: Click here for additional data file
Genes (68): AKAP1, ARHGAP23, C17orf78, C9, CDK12, CELA3A, CPB1, CSF3, CTTNBP2, DMBT1, EIF1, EP300, FBXL20, FKBP10, FRY, GAB2, GAST, GP2, GPR179, GRB7, GSDMA, GSDMB, HNF1B, IGFBP4, IKZF3, JUP, KRT10, KRT26, KRT27, KRTAP9-1, LGALS3BP, MED1, MED24, METTL27, MPO, MYO18A, NBPF1, NECTIN2, NEK8, NOL11, PCGF2, PGAP3, PLXDC1, PNMT, PPM1D, PPP1R1B, PRKCA, PRKCI, RAPGEFL1, RARA, RBFOX2, RHOT1, RPS6KB1, S100A8, SCN1B, SEL1L, SHC1, SLC39A11, SP7, STARD3, SYNRG, TBC1D3, TCAP, THRA, TSPOAP1, TUBD1, VMP1, ZNF571

Column: Table_1.xlsx-Fusion_Partners-ERBB4
Caption: Click here for additional data file
Genes (63): ABCA12, ACVR2A, AGAP1, B3GNT2, BARD1, BAZ2B, BMP2, C8orf34, CCNYL1, CNTNAP5, COPS7A, CREB1, DNAJC3, EEF1AKMT3, EPHA4, EPHA7, ERC1, EXOC6B, FAM114A1, FARP2, FGF14, FN1, GNAQ, GTF3C3, IDH1, IKZF2, INSR, INTS12, IRS4, ITGAV, KANSL1L, KLF7, LANCL1, LRP1B, MAP2, MBIP, MED13L, MEIS1, MOB4, MREG, NCOA2, NRP2, NTN4, OLFM2, PANK1, PECR, PIP, PKN1, PLEKHM3, PTPRT, RALGAPA2, RHBDD1, SHANK2, SP3, SPATA33, SPON1, SUSD1, SYNE1, TAF4B, UBE2D3, VPS13C, WDR12, ZNF254

Column: Table_3.xlsx-EGFR_co-mutations-Gene
Caption: Click here for additional data file
Genes (229): ABL1, ACVR1, AKT1, AKT2, ALK, ALOX12B, AMER1, APC, AR, ARID1A, ARID1B, ARID2, ASXL1, ASXL2, ATM, ATR, ATRX, AURKA, AXIN2, AXL, BAP1, BARD1, BCL6, BCOR, BIRC3, BLM, BRAF, BRCA1, BRCA2, BRIP1, BTK, CARD11, CASP8, CCND2, CCND3, CCNE1, CDH1, CDK6, CDKN2A, CDKN2C, CHEK1, CIC, COP1, CREBBP, CSF1R, CTCF, CTLA4, CTNNB1, CUL3, CXCR4, DICER1, DIS3, DNAJB1, DNMT1, DNMT3B, DOT1L, EED, EGFR, EP300, EPHA3, EPHA5, EPHA7, EPHB1, ERBB3, ERCC2, ERCC3, ERG, ETV6, EZH2, FANCA, FAT1, FGF3, FGFR1, FH, FIP1L1, FLCN, FLT1, FLT3, FLT4, FOXA1, FOXL2, FOXO1, FOXP1, FUBP1, FYN, GATA2, GLI1, GNAQ, GNAS, GREM1, GRIN2A, GSK3B, H3-5, H3C4, HGF, ICOSLG, ID3, IFNGR1, IGF2, IKZF1, IL7R, INPP4A, INPP4B, INSR, IRF4, IRS1, IRS2, JAK2, JAK3, JUN, KDM5A, KDM5C, KDR, KEAP1, KIT, KMT2A, KMT2C, KMT2D, LATS1, LATS2, MAP3K1, MAP3K13, MAX, MCL1, MDC1, MDM2, MED12, MEF2B, MET, MGA, MITF, MLH1, MPL, MRE11, MSH6, MST1R, MTOR, MUTYH, MYCN, NBN, NCOA3, NCOR1, NEGR1, NF1, NFE2L2, NFKBIA, NOTCH1, NOTCH2, NOTCH3, NOTCH4, NSD1, NTRK1, NTRK2, NTRK3, NUP93, PAK1, PAK5, PALB2, PAX5, PDGFRA, PDGFRB, PGR, PIK3C2G, PIK3CA, PIK3CB, PIK3CG, PIK3R1, PIK3R2, PIK3R3, PLCG2, PLK2, POLD1, PPP2R1A, PRDM1, PRKAR1A, PRKN, PTEN, PTPN11, PTPRD, PTPRS, RAC1, RAD50, RAD51D, RASA1, RB1, RBM10, RECQL4, REL, RET, RICTOR, ROS1, RPS6KA4, RPTOR, RUNX1, SDHAF2, SETD2, SF3B1, SMARCA4, SMARCD1, SMO, SOX17, SOX2, SPEN, SRC, STAG2, STAT5B, STK11, STK40, SUFU, SYK, TBX3, TCF7L2, TENT5C, TERT, TET1, TET2, TGFBR2, TMPRSS2, TP53, TP63, TRAF7, TSC1, TSC2, WT1, XIAP, XPO1, XRCC2, YES1, ZFHX3

Column: Table_3.xlsx-ERBB2_co_mutations-Gene
Caption: Click here for additional data file
Genes (34): AKT1, APC, AXIN1, CBFB, CDKN2A, CEBPA, CHEK2, DDR2, ERBB2, EZH2, FLT4, IKZF1, KMT2C, KMT2D, MAP2K4, MGA, NF1, NRAS, NTRK3, PIK3CA, PIK3CG, PTEN, PTPRT, RAC1, RB1, RBM10, RNF43, SMAD2, SMAD4, SPEN, TERT, TET1, TP53, ZFHX3

Column: Table_3.xlsx-ERBB4_co_mutations-Gene
Caption: Click here for additional data file
Genes (55): AMER1, APC, ARID1B, ATM, BRAF, CARD11, CCND1, CDKN1A, DDR2, EIF4E, EPHA3, EPHA7, ERBB2, ERBB4, ETV1, FAT1, FGFR4, FLT1, FOXL2, FOXP1, GATA2, H1-2, IKZF1, INPP4B, IRF4, KDM5C, KMT2C, KRAS, MAP3K1, MGA, MITF, MSH2, MUTYH, NF1, NOTCH3, NOTCH4, PAK5, PARP1, PAX5, PBRM1, PGR, PIK3CA, POLE, PTEN, PTPRD, PTPRT, RICTOR, ROS1, SDHA, SF3B1, SMARCA4, TBX3, TERT, TET2, TP53
